Paper: PMC10534199
Source: Rummagene, which extracts columns of genes from supplementary tables. Genes are given as human symbols even where the study used another organism, and not in the table's order.

Column: ECE3-13-e10541.nxml--Cluster
Genes (9): C12orf57, C2, C3, C4A, C5, C6, C7, C9, SUPT20H
